Paper: PMC8600784
Source: Rummagene, which extracts columns of genes from supplementary tables. Genes are given as human symbols even where the study used another organism, and not in the table's order.

Column: 12957_2021_2444_MOESM5_ESM.docx-0-Co-current_genes
Caption: At present, there are various treatments for NSCLC, including chemotherapy, immunotherapy, and targeted therapy [**1**]  Additional file 5
Genes (6): EGFR TP53 PIK3CA ERBB3 RB1 KRAS
